Paper: PMC12166941
Gene lists read by software from the paper's tables and supplementary files (Rummagene). Names were converted to human gene symbols, whatever the organism studied; row order is not kept.

Column: mmc10.xlsx-Sheet1-Featured_genes
Genes (10): KIT CD19 CD1C CD33 LAMP3 CD68 LEP CD14 NCAM1 CD3D

Column: mmc10.xlsx-Sheet1-Unnamed_2
Genes (6): LYVE1 CD8B CD4 FKBP5 APOC1 FCN1

Column: mmc11.xlsx-TableS3-genelist
Genes (8): ACAA1 AJUBA PAICS CD4 AANAT AGER ACOD1 COL1A1

Column: mmc11.xlsx-TableS3-Unnamed_4
Genes (8): CSF1 AIM2 ACE COL4A1 ARNT ACADL AIF1 DLST

Column: mmc11.xlsx-TableS3-Unnamed_5
Genes (8): ALPK1 APP ENO1 CA9 ACADM COL4A2 CSF2 ACE2

Column: mmc11.xlsx-TableS3-Unnamed_6
Genes (8): CSF3 CITED2 ANKRD17 COL4A3 ATM ADAM10 FASN ACOX1

Column: mmc11.xlsx-TableS3-Unnamed_7
Genes (8): ADH1A AP3B1 CXCL1 CREBBP COL4A5 AZU1 FH ACOX2

Column: mmc11.xlsx-TableS3-Unnamed_8
Genes (8): CUL2 CXCL2 ALDOB ADH1B C1QA APPL1 COL4A6 ACOX3

Column: mmc11.xlsx-TableS3-Unnamed_9
Genes (8): RPIA DDR1 EGLN1 APPL2 ACSL1 HLA-DRA ADH1C C5AR1

Column: mmc11.xlsx-TableS3-Unnamed_10
Genes (8): G6PD DDR2 EGLN2 HLA-DRB1 ARRB2 CCL3 ADH4 ACSL3

Column: mmc11.xlsx-TableS3-Unnamed_11
Genes (8): BCL10 GAPDH GP6 IFNB1 EGLN3 ADH6 CLU ACSL4

Column: mmc11.xlsx-TableS3-Unnamed_12
Genes (8): CST7 GLS ACSL5 BIRC2 IFNG ELOB ADH7 ITGA11

Column: mmc11.xlsx-TableS3-Unnamed_13
Genes (8): IL10 BIRC3 GLUD1 CTSC ADM ITGA2 ELOC ACSL6

Column: mmc11.xlsx-TableS3-Unnamed_14
Genes (8): AFP IL11 EP300 ADIPOQ CX3CL1 JAK2 GOT2 BPIFB1

Column: mmc11.xlsx-TableS3-Unnamed_15
Genes (8): BTK ANGPTL4 AKR1B1 PYCR2 CX3CR1 EPAS1 OSCAR IL12B

Column: mmc11.xlsx-TableS3-Unnamed_16
Genes (8): EPO IDH2 APOA1 AKR1B10 SYK IL13 GRN C1QBP

Column: mmc11.xlsx-TableS3-Unnamed_17
Genes (8): UBASH3B APOA2 IFNG IL15 CACTIN AKR1B15 HIF1A IDH1

Column: mmc11.xlsx-TableS3-Unnamed_18
Genes (7): IL1A IFNGR1 CASP1 AKR1C1 HIF1AN APOA5 IDH3A

Column: mmc11.xlsx-TableS3-Unnamed_19
Genes (7): LDHA CAV1 IFNGR2 HIF3A APOC3 AKR1C2 IL1B

Column: mmc11.xlsx-TableS3-Unnamed_20
Genes (7): HIGD1A MDH2 AKR1C3 CD14 IL2 IL13 AQP7

Column: mmc11.xlsx-TableS3-Unnamed_21
Genes (7): PDHA1 AKR1C4 IL3 CD300A IL33 LIMD1 CD36

Column: mmc11.xlsx-TableS3-Unnamed_22
Genes (6): PSMA1 PDHB CD300LF CPT1A AKR1D1 IL4

Column: mmc11.xlsx-TableS3-Unnamed_23
Genes (7): PSMA2 IL5 ALDH1A1 PGD IL6 CPT1B CD36

Column: mmc11.xlsx-TableS3-Unnamed_24
Genes (7): ALDH1A2 CPT1C CD40 SDHB IL6 PSMA3 ITGAM

Column: mmc11.xlsx-TableS3-Unnamed_25
Genes (7): SLC1A5 ALDH1A3 CPT2 PSMA4 ITGB2 IL7 CLEC4E

Column: mmc11.xlsx-TableS3-Unnamed_26
Genes (7): JAK2 PSMA5 ALDH8A1 CLEC6A CYP27A1 SLC2A1 PDGFA

Column: mmc11.xlsx-TableS3-Unnamed_27
Genes (7): ALDH9A1 CD36 CLEC7A TGFB1 PSMA6 CYP4A11 JUN

Column: mmc11.xlsx-TableS3-Unnamed_28
Genes (6): ARNT CLPB LDLR CYP4A22 TNF PSMA7

Column: mmc11.xlsx-TableS3-Unnamed_29
Genes (6): LRRK2 ASMT PSMA8 CYP7A1 COLEC10 ACSL4

Column: mmc11.xlsx-TableS3-Unnamed_30
Genes (6): COLEC11 MAPT ATP1A1 PSMB1 CYP8B1 ACSL3

Column: mmc11.xlsx-TableS3-Unnamed_31
Genes (5): HMGCR DBI PSMB10 ATP6AP2 COLEC12

Column: mmc11.xlsx-TableS3-Unnamed_32
Genes (5): PSMB11 ACAT1 CREBBP AWAT2 EHHADH

Column: mmc11.xlsx-TableS3-Unnamed_34
Genes (5): CYBA FABP2 PSMB3 BBS1 MMP8

Column: mmc11.xlsx-TableS3-Unnamed_35
Genes (5): MYD88 BCHE FABP3 PSMB4 CYLD

Column: mmc11.xlsx-TableS3-Unnamed_36
Genes (5): BCO1 PSMB5 DAB2IP NR1D1 FABP4

Column: mmc11.xlsx-TableS3-Unnamed_37
Genes (5): PTPRC DDX3X PSMB6 BCO2 FABP5

Column: mmc11.xlsx-TableS3-Unnamed_38
Genes (5): FABP6 DDX60 SCNN1B BMP2 PSMB7

Column: mmc11.xlsx-TableS3-Unnamed_39
Genes (5): DHX58 SNCA FABP7 PSMB8 BMP5

Column: mmc11.xlsx-TableS3-Unnamed_40
Genes (5): SPHK1 FADS2 BMP6 EP300 PSMB9

Column: mmc11.xlsx-TableS3-Unnamed_41
Genes (5): STAP1 GK EPG5 PSMC1 CACNA1H

Column: mmc11.xlsx-TableS3-Unnamed_42
Genes (5): PSMC2 ERBIN CEL SYT11 GK2

Column: mmc11.xlsx-TableS3-Unnamed_43
Genes (5): HMGCS2 ESR1 PSMC3 CGA TAFA3

Column: mmc11.xlsx-TableS3-Unnamed_44
Genes (5): ILK PSMC4 F2RL1 TLR2 CHST10

Column: mmc11.xlsx-TableS3-Unnamed_45
Genes (5): LPL PSMC5 CHST8 FCN1 TLR3

Column: mmc11.xlsx-TableS3-Unnamed_46
Genes (5): PSMC6 TLR9 CHST9 ME1 FCN2

Column: mmc11.xlsx-TableS3-Unnamed_47
Genes (5): TNF PSMD1 MMP1 FCN3 CLCN2

Column: mmc11.xlsx-TableS3-Unnamed_48
Genes (5): FCRL3 PSMD10 TRAF3IP2 NR1H3 CMA1

Column: mmc11.xlsx-TableS3-Unnamed_49
Genes (5): FFAR2 PSMD11 CORIN TREM2 OLR1

Column: mmc11.xlsx-TableS3-Unnamed_50
Genes (5): CPA3 PSMD12 TRPV1 PCK1 FLOT1

Column: mmc11.xlsx-TableS3-Unnamed_51
Genes (5): PSMD13 FLOT2 PCK2 TTBK1 CPE

Column: mmc11.xlsx-TableS3-Unnamed_52
Genes (5): PSMD14 FYN CPQ PDPK1 TYROBP
